Paper: PMC8886057
Source: Rummagene, which extracts columns of genes from supplementary tables. Genes are given as human symbols even where the study used another organism, and not in the table's order.

Column: mmc1.xlsx-ST1_LIMMA-Official_gene_symbol
Caption: Multimedia component 1
Genes (143): RAB7B, HAUS4, KCNC2, RPL14, NMD3, GRAMD1C, WWC3, NACA, OGFRL1, GNA12, CRBN, CDNF, ZNF214, SLC35A3, FCAMR, BCKDHB, RHCG, KRTCAP3, GEMIN4, AGRN, DCTN2, MACROH2A2, TMSB10, RCC2, SLC2A6, MVP, HIP1R, BTBD16, DNAJC19, PEA15, ANKRD13D, ANXA2, FAM169A, C8orf76, FBXO41, KIF2A, ABR, SEPTIN6, TMEM121B, FABP5, ZFP69B, TREM2, FABP4, ZCCHC9, C2CD2L, PDGFA, CFAP206, LMAN1, PPP1R1A, IZUMO4, CHCHD7, RELL2, TOMM20, SH3BGRL3, ZNF181, TMTC1, IPO5, RELB, SDCCAG8, PWWP2B, DAPK3, PML, SLC12A4, PIGV, RHOQ, HPRT1, PPP4R3B, ZYX, MSN, S100Z, CCNB3, KANSL1L, FRRS1, KIF21B, ELMO2, BAX, CPEB3, NECTIN3, CREBL2, SLC25A40, MRAS, SPC24, TP53I3, FXYD5, CBL, GPR35, ATP6V0D1, PREP, RFX5, UBE2C, COL1A1, TMEM101, UQCC6, DNAJB5, TOMM40L, TNFRSF12A, EIF3L, MRPS9, FBXO2, GNMT, CLCN2, TRPV2, GAS2L3, S100A4, APEX2, KLHL34, SLAMF8, DNAJC12, PRXL2B, EIF4B, SMARCA1, ECT2, SUGCT, ITPR2, SMAD4, KCNN4, YWHAH, BBLN, TCEANC, TUBGCP3, AAGAB, E2F3, PI4K2A, CEP55, CENPV, TSC22D1, IPO13, IGSF3, ABCC9, LGALS3, TMED3, PCYOX1L, SLAMF7, ALKBH7, MXRA5, RASSF1, EFTUD2, CENPC, CPED1, HDIP1, ATP6V0C, MYO5B, TAPT1

Column: mmc1.xlsx-ST6_LogFC_intersecting_genes-genes
Caption: Multimedia component 1
Genes (90): SLAMF7, ANKRD13D, IL27RA, TAPT1, CREBRF, DIPK2A, BCKDHB, CCDC88B, ALKBH7, MVP, AP1AR, IPO5, CRBN, MAGI3, ALDH6A1, COL1A1, ADCK1, ADAMTSL2, ZNF181, KIF21B, WWC3, ST6GALNAC6, TRPV2, EMILIN2, PLCG1, LYVE1, RBCK1, TMCO6, EFTUD2, RCC2, NBEAL2, RASSF1, SOWAHC, APOL2, EGFR, TOMM20, DNAJC12, LPL, MYO1G, PIGV, ACADSB, ZNF683, C2CD2L, AAGAB, MPV17L2, CARD11, TCIRG1, RFX5, TMED3, PWWP2B, AZGP1, IKBKG, FMO5, LTB, RNF138, DEF6, SEPTIN1, ZCCHC9, IKZF5, APOBR, IZUMO4, PTCH1, IL4I1, KCNN4, CPED1, PPARGC1A, CHD2, MXI1, SEPTIN6, MTARC2, NDFIP2, TMTC1, SLC19A2, AASS, MBTPS2, SLC1A1, PCYOX1L, GID8, SOBP, C11orf71, APOL3, GAREM1, ZNF710, SPI1, HDIP1, DAXX, KPNA2, GNA12, IMPA2, TREM2
